Paper: PMC7613740
Gene lists read by software from the paper's tables and supplementary files (Rummagene). Names were converted to human gene symbols, whatever the organism studied; row order is not kept.

Column: EMS124720-supplement-Suppplementary_Tables.xlsx-S6_Immune_evasion_signature-Table_S6_Genes_comprising_IES_displayed_as_RTT_vs_NTT_up_and_downregualted_seperately
Caption: are naïve to targeted therapy (NTT) (Fig. 1a, b; Extended Data Fig. 1a, b, **Supplementary Table S1**)
Genes (140): RFTN2, RBM3, LMO4, PTGES, TMEM132B, FHL2, HMCN1, BDNF, PPM1L, MTCL1, CHST11, CCBE1, GOT1, FBXO32, KLHL1, ADSS1, MASTL, NDST3, ANO1, ITGB3, EML5, LIN7A, MAN2A1, ADRA2A, GREM1, NR1D1, BEAN1, STK39, ERC2, DUSP9, IFT25, LRRC8D, PLXNA4, GPRC5B, TMEM100, HGF, SASH1, SEC11C, PLA2G7, MYZAP, PDGFRA, JADE1, SLITRK6, MMP10, GPC1, CSGALNACT1, BZW2, NOL4L, BMP2, LRATD1, DNAI3, PMAIP1, NANOS1, JAM2, IGFBP4, GRIK2, ACSL6, TCEAL8, PLAT, PCDHB16, TMEM45A, PPP1R14B, SLC14A1, LGALS7, SELENOF, SDC1, ESD, WWOX, TNC, SLC6A8, PRSS12, PGM1, CACNA2D1, VPS37B, SRPX2, ST3GAL5, TMEM179, FAM78B, LRP12, EFNA1, PTK7, TSHZ1, XYLT1, MAMDC2, TM2D1, ITGA6, INHBB, IL11, EMB, TMEM47, SMAP1, DACH1, RAB31, GEM, OCIAD2, GREB1, TWIST2, PXDC1, SHC2, S100A6, SYN1, DISP2, WNT10A, SEMA3A, NUDCD2, CDH6, NEFM, PRNP, CPE, CTSB, SIN3B, LBH, NEO1, ATP6V0D2, C1GALT1, KIF17, ANK3, MMP3, PTGS1, ABTB3, PKN3, HMGA2, RAB15, SLC16A11, TMEM65, ISM1, CSGALNACT2, SPP1, PLS3, ENOX1, GDPD1, TMED3, SGK1, COMMD3, COL27A1, NETO2, ARHGAP6, TBX3, BLTP3B, ADGRG6

Column: EMS124720-supplement-Suppplementary_Tables.xlsx-S6_Immune_evasion_signature-Unnamed_1
Caption: are naïve to targeted therapy (NTT) (Fig. 1a, b; Extended Data Fig. 1a, b, **Supplementary Table S1**)
Genes (133): ISM1, SYN1, SRPX2, TMED3, SDC1, RAB15, LBH, SLC16A11, ADSS1, CPE, IFT25, S100A6, DNAI3, TNC, STK39, GREM1, EMB, PKN3, XYLT1, CACNA2D1, AKR1B10, C1GALT1, GREB1, BLTP3B, BMP2, TMEM47, ACSL6, TMEM132B, TMEM65, PTGS1, FHL2, SGK1, CSGALNACT1, CCBE1, PLXNA4, IGFBP4, ADRA2A, NANOS1, RBM3, PTK7, DISP2, TM2D1, ESD, PMAIP1, PLAT, TMEM45A, ITGB3, SPP1, ENOX1, TBX3, TMEM100, LMO4, GDPD1, SPRING1, WNT10A, FBXO32, PPM1L, CSGALNACT2, TSHZ1, PGM1, SASH1, DACH1, SMAP1, CTSB, ST3GAL5, LRRC8D, SLC6A8, OCIAD2, GOT1, COMMD3, NDST3, KLHL1, DUSP9, EFNA1, MTCL1, PRSS12, WWOX, TCEAL8, MASTL, KIAA0040, INHBB, LRP12, GEM, LIN7A, TMEM179, BEAN1, CDH6, MMP3, LRATD1, NOL4L, JAM2, PDGFRA, COL27A1, GRIK2, NEO1, BDNF, KIF17, PLS3, NUDCD2, RAB31, SEMA3A, PCDHB13, PRNP, PTGES, JADE1, ERC2, IL11, CHST11, SLITRK6, GPRC5B, ANO1, MAMDC2, SIN3B, NETO2, ITGA6, ABTB3, TWIST2, PXDC1, HGF, RFTN2, BZW2, ANK3, MAN2A1, VPS37B, ARHGAP6, NR1D1, ATP6V0D2, FAM78B, SLC14A1, GPC1, SEC11C, PLA2G7, HMCN1

Column: EMS124720-supplement-Suppplementary_Tables.xlsx-S6_Immune_evasion_signature-Unnamed_2
Caption: are naïve to targeted therapy (NTT) (Fig. 1a, b; Extended Data Fig. 1a, b, **Supplementary Table S1**)
Genes (109): DNAAF3, PCYOX1L, GBP7, FLT3LG, USP11, ITGAX, GBP6, GRIPAP1, TMEM176B, ANXA3, TNFSF10, ATP2A3, POU2F2, CADM1, UBE2L6, TOR3A, ADAR, GZMA, PARP11, ADAMDEC1, BANP, GPRASP2, HELZ2, SH3BP5, SAMHD1, GSTM2, EZR, DNASE1L3, CRIP1, RIGI, PERM1, PARP10, LGALS3BP, BST2, PARP14, IFI27, CLEC2D, HERC6, TAPBP, HAP1, ISG15, ISG20, STIM1, IDO2, HCK, ABI3, AGAP2, NOD1, PPFIA4, CCDC28A, ENPP4, TEP1, NUB1, SPN, EPS8L1, WAS, TTLL3, DDT, LY6D, CNP, GSTM1, CCR7, CEBPA, PTPRC, GSN, ASB2, OAS3, TRIM14, IFI35, CD74, CCDC171, XCR1, DTX3L, TCF7L2, SLAMF8, TMEM205, ITPR1, NEURL1B, TMEM176A, ALS2CL, PTTG1, ZFPM2, NME3, RNF135, IFIT2, IRF2, DOCK8, TNIP1, VIPR2, ZNFX1, AMZ1, CMTR1, CDK10, SLC25A45, CCL5, PCDH19, STAT2, TRIM21, C3, OAS2, PGAP2, STAT1, IL18, FMO5, SLFN5, IRF9, NR1H3, UBA7, DHRS7

Column: EMS124720-supplement-Suppplementary_Tables.xlsx-S6_Immune_evasion_signature-Unnamed_3
Caption: are naïve to targeted therapy (NTT) (Fig. 1a, b; Extended Data Fig. 1a, b, **Supplementary Table S1**)
Genes (113): HAP1, TEP1, PCDH19, GSN, TMEM176B, BANP, TRIM6-TRIM34, SLFN5, ZNFX1, DDTL, NUB1, VIPR2, TAPBP, PCYOX1L, USP11, IL18, DNASE1L3, WAS, ABI3, TMEM205, CCDC28A, POU2F2, STIM1, PHF11, PTPRC, DOCK8, EZR, PGAP2, GPRASP2, PERM1, ALS2CL, SH3BP5, IFI35, EPS8L1, TMEM176A, FMO5, CEBPA, SLAMF8, ADAMDEC1, TRIM5, SHFL, ITPR1, TRIM21, ITGAX, ADAR, ATP2A3, CCL5, NME3, PPFIA4, HERC6, SLC25A45, TRIM14, LY6D, NEURL1B, SERPINB1, SAMHD1, DNAAF3, CD74, NOD1, BST2, IFIT2, RIGI, UBA7, IFI27L2, OAS2, HELZ2, ISG15, NR1H3, OAS1, UBE2L6, ASB2, CADM1, AMZ1, SPN, GRIPAP1, DHRS7, ISG20, CRIP1, DTX3L, CMTR1, TTLL3, TCF7L2, FLT3LG, C3, OAS3, IRF2, LGALS3BP, AGAP2, CCDC171, CNP, CLEC2D, PARP11, PARP10, STAT1, GSTM1, ZFPM2, IRF9, CCR7, GZMA, ANXA3, PTTG1, TOR3A, PARP14, ENPP4, SLFN13, CDK10, TNFSF10, TNIP1, STAT2, HCK, HLA-DQB1, XCR1, IDO2

Column: EMS124720-supplement-Suppplementary_Tables.xlsx-S7_ccIES-signature-Table_S7_Genes_comprising_cancer_cell_IES_ccIES_displayed_as_RTT_vs_NTT_up_and_downregualted_seperately
Caption: are naïve to targeted therapy (NTT) (Fig. 1a, b; Extended Data Fig. 1a, b, **Supplementary Table S1**)
Genes (55): SRPX2, ADRA2A, RAB15, LBH, EML5, CTSB, GDPD1, ISM1, PTGS1, SLC6A8, BMP2, HGF, GPC1, COL27A1, PLXNA4, SLC14A1, ANO1, IGFBP4, GRIK2, SYN1, WNT10A, ESD, SHC2, TMEM179, PKN3, GOT1, ITGB3, PTGES, SPP1, GEM, TNC, HMGA2, DUSP9, JAM2, PMAIP1, PRSS12, GREB1, GREM1, CACNA2D1, CHST11, BDNF, GPRC5B, MTCL1, IL11, ST3GAL5, LGALS7, CPE, ADSS1, KIF17, EMB, TWIST2, CCBE1, SLITRK6, ARHGAP6, PPM1L

Column: EMS124720-supplement-Suppplementary_Tables.xlsx-S7_ccIES-signature-Unnamed_1
Caption: are naïve to targeted therapy (NTT) (Fig. 1a, b; Extended Data Fig. 1a, b, **Supplementary Table S1**)
Genes (58): EML5, SRPX2, ADSS1, EMB, COL27A1, CLBA1, GDPD1, ESD, GPRC5B, BMP2, CHST11, PMAIP1, WNT10A, TMEM179, PKN3, ST3GAL5, PTGES, HGF, IL11, CCBE1, SPP1, LBH, SPRING1, JAM2, GEM, SLC6A8, HMGA2, PTGS1, CPE, ISM1, BDNF, IGFBP4, ADRA2A, KIF17, PRSS12, ARHGAP6, CACNA2D1, PLXNA4, TWIST2, CTSB, SHC2, DUSP9, LGALS7, GREB1, RAB15, GOT1, MTCL1, TNC, GRIK2, GPC1, ANO1, ITGB3, SYN1, AKR1B10, GREM1, SLITRK6, PPM1L, SLC14A1

Column: EMS124720-supplement-Suppplementary_Tables.xlsx-S7_ccIES-signature-Unnamed_2
Caption: are naïve to targeted therapy (NTT) (Fig. 1a, b; Extended Data Fig. 1a, b, **Supplementary Table S1**)
Genes (33): CCL5, DTX3L, TRIM21, TOR3A, UBA7, HAP1, ENPP4, PARP14, IFI35, ITPR1, STAT1, USP11, PCDH19, UBE2L6, AMZ1, ANXA3, SH3BP5, ISG15, OAS3, IFI27, RIGI, IFIT2, OAS2, GBP6, TMEM176B, CADM1, IRF9, TCF7L2, ZNFX1, STAT2, SAMHD1, GBP7, LGALS3BP

Column: EMS124720-supplement-Suppplementary_Tables.xlsx-S7_ccIES-signature-Unnamed_3
Caption: are naïve to targeted therapy (NTT) (Fig. 1a, b; Extended Data Fig. 1a, b, **Supplementary Table S1**)
Genes (38): OAS3, USP11, SLFN13, TRIM34, HAP1, TOR3A, PARP14, ENPP4, ITPR1, DTX3L, IFI27L2, IFI27, STAT2, PCDH19, CCL5, CADM1, UBA7, IFI35, LGALS3BP, RIGI, TCF7L2, STAT1, IFIT2, SH3BP5, SAMHD1, HLA-DQB2, AMZ1, IRF9, TRIM21, UBE2L6, TRIM5, ISG15, PHF11, ANXA3, OAS1, ZNFX1, OAS2, TMEM176B

Column: EMS124720-supplement-Suppplementary_Tables.xlsx-S8_CD103_score-Table_S8_Genes_comprising_CD103_score_used_in_Fig_6e_Extended_Data_Fig_8_m
Caption: are naïve to targeted therapy (NTT) (Fig. 1a, b; Extended Data Fig. 1a, b, **Supplementary Table S1**)
Genes (5): IRF8, THBD, CXCL10, BATF3, CXCL9

Column: EMS124720-supplement-Suppplementary_Tables.xlsx-S9_T_cell_score-Table_S9_Genes_comprising_T_cell_score_used_in_used_in_Fig_6e_Extended_Data_Fig_8_m
Caption: are naïve to targeted therapy (NTT) (Fig. 1a, b; Extended Data Fig. 1a, b, **Supplementary Table S1**)
Genes (105): TTC39C, GNG2, LCK, PTPN7, SKAP1, TBC1D10C, PRF1, TC2N, TNFAIP3, ASB2, CXCR3, GRAP2, SCML4, RASAL3, PYHIN1, SYTL3, RNF213, INPP4B, THEMIS, SPATA13, CD96, IL21R, GPR174, CASP8, GATA3, CORO1A, CST7, LAT, CD5, PRDM1, ICOS, CD3G, TRAT1, STAT4, IL12RB1, CELF2, NHERF1, ARHGEF1, PTPN22, IL32, PTPRC, CXCR6, JAK3, BICDL1, PIP4K2A, PAG1, SIT1, FYN, RASGRP1, ITGAL, RGS1, PDCD1, PRKCQ, IPCEF1, GPRIN3, GZMA, DENND2D, CNOT6L, CYTIP, CD7, WIPF1, ITK, FYB1, IL2RG, SH3KBP1, TESPA1, UBASH3A, SARAF, NLRC5, ZAP70, CTLA4, GPR171, TUBA4A, CCND2, C16orf54, TOX, CD6, CD28, GZMM, PGGHG, PARP8, CD3E, CDC42SE2, IL2RB, SIRPG, LIME1, EVL, DEF6, CD247, CD3D, CD27, SPN, CD2, SH2D1A, SH2D2A, RHOF, EMB, MBOAT1, TRAF1, BCL11B, PCED1B, KCNA3, ZC3HAV1, SPOCK2, TIGIT
